Paper: PMC11445413
Source: Rummagene, which extracts columns of genes from supplementary tables. Genes are given as human symbols even where the study used another organism, and not in the table's order.

Column: 41420_2024_2183_MOESM2_ESM.xlsx-Sheet1-Unnamed_1
Genes (53): ABCD3, ADGRE5, AGL, ANXA2, ATP2A2, BZW1, CKAP4, COG3, COPZ2, CORO1C, DDX20, EEF1A2, ELOVL5, EMD, ENO3, FOXD4L1, GCN1, IPO4, IPO5, IPO7, IPO9, KPNB1, LONP1, MME, MYCBP, MYL5, NRK, OBSCN, PPA1, PPP2R1A, PPP2R1B, PRKDC, PSMD2, PTPN9, QPCTL, RPL7, RPN1, S100A10, SAAL1, SMC2, SMN2, TMCO1, TNPO1, TNPO3, TTN, TUBB4A, TUBB8, UNC13D, UTP20, XPO1, XPO5, YWHAE, ZNF618
